Paper: PMC7955727
Gene lists read by software from the paper's tables and supplementary files (Rummagene). Names were converted to human gene symbols, whatever the organism studied; row order is not kept.

Column: tacg-14-89.nxml--Approach
Caption: family member 2, also known as PLEKHC1, all proven to be associated with PACG (**Table 1**)  List of Genes Associated with PACG and Related PhenotypesGenesLinkageNNO1Genome-widePLEKHA7COLL11A1PCMTD1-ST18FERMT2EPDR1GLIS3DPM2-FAM102ACHATCandidate genesMMP9NOS3HSPA1A (HSP70)HGFMFRPCHX10*TMEMPRSS56CALCRLMTHFRTNFABCA1MYOCCYP1B1LTBP2SMOC2ACVR1Quantitative traitsABCC5RSPO1, C3orf26, LAMA2, GJD2, ZC3H11B, CD55, MIP, ALPPL2, ZNRF3Animal modelsCFA 8 locusCOL1A2RAB22ANEBCFA 24 locusCFA 37 locusNGS (Exome)SPATA13COL18A1Expression studiesSPARCCOL1A1, VEGFB, VEGFC, VEGFR2
Genes (31): ABCA1, ABCC5, ACVR1, CALCRL, CHAT, COL18A1, COL1A2, CYP1B1, DPM2, EEIG1, EPDR1, FERMT2, GLIS3, HGF, LTBP2, MFRP, MMP9, MTHFR, MYOC, NEB, NOS3, PCMTD1, PLEKHA7, PRSS56, RAB22A, SMOC2, SPARC, SPATA13, ST18, TNF, VSX2
